Paper: PMC12741081
Source: Rummagene, which extracts columns of genes from supplementary tables. Genes are given as human symbols even where the study used another organism, and not in the table's order.

Column: fcell-13-1709844.nxml-TABLE_1-Primary_antibody; Table1.docx-0-Primary_antibody
Genes (6): COL2A1, COL1A1, CDKN2A, ACAN, MMP3, CS
